Paper: PMC7308733
Gene lists read by software from the paper's tables and supplementary files (Rummagene). Names were converted to human gene symbols, whatever the organism studied; row order is not kept.

Column: 41435_2015_BFgene201523_MOESM10_ESM.xls-DE_genes-Unnamed_0
Caption: (three IFNs tested in two distinct primary cell culture systems), resulting in 122 genes (**Supplementary Table 1**)  Supplementary Table 1 (XLS 28 kb)
Genes (119): WARS1 GBP1 PLSCR1 IFIH1 CXCL10 SLC15A3 TNFRSF10D IFIT3 TRANK1 HERC5 IFIT1 DDX60L OAS3 UBE2L6 LY6E HSH2D ISG15 IFI44L PSMB9 EPSTI1 SHFL PARP9 GMPR USP18 IFI16 NUB1 IFIT2 ZBP1 DDX60 IFI6 TRIM14 TNFSF10 APOL2 TMEM140 LAP3 TRIM5 RSAD2 UBA7 SP100 PPM1K PRKD2 ACO1 IFI27 RTP4 AIM2 IFI35 ANGPTL1 PARP14 SAMD9 APOL6 APOL3 HERC6 TRIM21 SECTM1 IFITM1 SHISA5 PIK3AP1 SAMHD1 GBP5 MX2 APOBEC3G STAT2 OASL HLA-F SAMD9L IFI44 SP110 IFIT1B OAS1 TDRD7 TAP2 LAMP3 IDO1 TNFSF13B IRF7 TRIM25 BST2 HELZ2 XAF1 MLKL APOL1 PML EIF2AK2 ZNFX1 TAP1 IFIT5 PARP12 DTX3L TLR3 DHX58 OAS2 STAT1 PLEKHA4 ETV7 CXCL11 BATF2 NLRC5 SLC25A28 CNP IRF9 RIGI APOBEC3A PNPT1 NMI CD274 TRIM22 ISG20 KLHDC7B GBP4 NT5C3A CXCL9 RNF213 PLAAT2 TYMP CMPK2 MX1 PARP10 IFITM3 OR51B5

Column: 41435_2015_Article_BFgene201523.nxml--Unnamed_0
Caption: genes that had an acceptable level of donor-to-donor variation. These genes are listed in **Table 2**  Main tissue-specific IRGsInduced genesLungLY6EWARSAIM2IDO1TNFSF13BZBP1IFITM1IFI27HRASLS2HSH2DIFI16IRF9LAMP3MX2LiverANGPTL1APOL3Repressed genes (Lung)ACO1
Genes (17): LY6E MX2 WARS1 ACO1 LAMP3 IFITM1 IDO1 TNFSF13B ZBP1 IRF9 IFI16 APOL3 PLAAT2 IFI27 AIM2 HSH2D ANGPTL1
